Paper: PMC9830426
Source: Rummagene, which extracts columns of genes from supplementary tables. Genes are given as human symbols even where the study used another organism, and not in the table's order.

Column: thnov13p0621s1.pdf-1-Unnamed_0
Caption: Supplementary methods, figures and tables  Click here for additional data file
Genes (19): ACTB, ANXA4, ATP1A1, EPCAM, FAM3C, HSPA1A, KRT6A, MFGE8, PSME3, PTGFRN, RAB5B, RAB8A, RAP2B, RDX, RPLP1, RPS9, TUBB2B, TUBB4B, YWHAE
